Gene lists read by software from the paper's tables and supplementary files (Rummagene). Names were converted to human gene symbols, whatever the organism studied; row order is not kept.

Genes (6): ACSL4, FTH1, GAPDH, NOX1, PTGS2, GPX4
Column: fonc-10-597434.nxml--Unnamed_0
Caption: duplicated wells. The primers were synthesized by Sangon Biotech (Shanghai) Co., Ltd. (Shanghai, China) (**Table 1**)  Primer sequences for RT-qPCRGPX4ACSL4PTGS2NOX1FTH1GAPDH

Paper: PMC7785974
